Paper: PMC12612002
Gene lists read by software from the paper's tables and supplementary files (Rummagene). Names were converted to human gene symbols, whatever the organism studied; row order is not kept.

Column: 12550_2025_Article_607.nxml-Table_1-Protein_symbol
Genes (52): TGFBR2, TFRC, CCN3, CDK6, CD276, EHD2, SPARC, ATP5F1D, FTL, INTS3, CEP192, ARFGEF1, SH3BGRL3, ITM2B, VEZT, CLNS1A, PDCD10, AGRN, TINAGL1, CDH6, GOLT1B, SKP1, CXADR, MRPL18, RPS21, PPP1R2, WDR48, LAMC1, FTH1, NFU1, SDC4, FN1, TBC1D23, ABRACL, ATF3, CCN1, CYB5B, NTN4, CD44, CHCHD2, FBLN2, SRBD1, ACTN2, MET, S100A11, MRPL28, GCA, ST14, RPS28, PGPEP1, RBP4, QSOX1

Column: 12550_2025_607_MOESM1_ESM.docx-0-HFB1_7_81_µM
Genes (40): WDR48, VEZT, GCA, CDK6, NFU1, SRBD1, FBLN2, SKP1, CCN3, MRPL18, CEP192, INTS3, CLNS1A, RPS21, TINAGL1, MRPL28, ATP5F1D, ARFGEF1, RPS28, GOLT1B, FTH1, PGPEP1, FTL, SH3BGRL3, CD276, AGRN, PPP1R2, FN1, NTN4, SPARC, CYB5B, ACTN2, CHCHD2, ABRACL, S100A11, PDCD10, SDC4, CD44, ST14, TBC1D23

Column: 12550_2025_607_MOESM1_ESM.docx-1-HFB1_15_63_µM
Genes (18): LAMC1, FTH1, FN1, SPARC, FTL, NTN4, SDC4, ATF3, CXADR, TINAGL1, ITM2B, CDH6, MET, TFRC, QSOX1, FBLN2, CCN1, ST14

Column: 12550_2025_607_MOESM1_ESM.docx-2-FB1_15_63_µM
Genes (5): FN1, RBP4, EHD2, CD276, TGFBR2
